Paper: PMC3632131
Gene lists read by software from the paper's tables and supplementary files (Rummagene). Names were converted to human gene symbols, whatever the organism studied; row order is not kept.

Column: gkt145.pdf-5-Gene
Genes (6): APC, CAMK2A, CAMK2B, MAPK10, PLCB1, PPP3R1

Column: gkt145.nxml--Gene
Caption: Table S3. Among them, some SNPs were found to have interesting molecular features (62–64) (**Table 4**)  Biological characterization of typical SNPs in hub genesPSEN1PPP3R1CCND3CAMK2BTBL1XR1
Genes (5): CAMK2B, CCND3, PPP3R1, PSEN1, TBL1XR1
